Paper: PMC13625787
Gene lists read by software from the paper's tables and supplementary files (Rummagene). Names were converted to human gene symbols, whatever the organism studied; row order is not kept.

Column: mmc2.pdf-1-Gene
Genes (11): ACAP3, CBX7, CCND1, CCND2, CDK2, CDKN2A, FOXN3, PCDH8, PCNA, SH3BGRL2, TP53
